Paper: PMC3578656
Source: Rummagene, which extracts columns of genes from supplementary tables. Genes are given as human symbols even where the study used another organism, and not in the table's order.

Column: v1.xml-Table_3-Gene
Genes (7): DGUOK POLG MPV17 TK2 SUCLG1 SUCLA2 RRM2B
